Gene lists read by software from the paper's tables and supplementary files (Rummagene). Names were converted to human gene symbols, whatever the organism studied; row order is not kept.

Genes (1636): ZAP70, CDIPT, BCL2A1, NCOR2, SNX10, MMP9, TREM2, MGP, PODN, TCFL5, SLC47A1, TEX30, MRTFB, MTSS2, ZC2HC1A, USP30, MCTS2, TRAT1, COBL, SPINK1, CXCR3, SCEL, KRTAP5-5, TSPAN13, HERC6, RHOJ, BHMT2, GZMB, ASB9, MEF2A, CCN1, FABP7, HDAC5, KRT2, ACSL5, PPM1K, KIAA1671, HSD11B2, EIF3C, GSTM5, H1-3, PTGIR, TFAP2C, TLR8, SLC16A12, MMP1, GTSF1, LCP2, ACTR1A, ATF3, CXCL11, DMD, IL2RA, ZNF462, COL28A1, SLC15A3, SLC14A1, PARVA, HLA-G, CAVIN2, PRG2, CRYAB, CDYL2, CRYBA1, CYBB, H2BC26, HS3ST6, CD79A, CSAG2, IRF6, EXOSC7, DDRGK1, DNM1, CDK9, PDE3B, SPACA9, ZNF880, TRPA1, PTPRF, OGN, SORBS2, ILKAP, DHX16, IL20RB, C12orf56, CD9, KIF14, WAS, SHISAL2A, SCN3B, MFGE8, H4C11, RAC2, ZNF273, POU2F3, XAF1, MACROD2, IL26, JDP2, CD48, SEMA6C, MFSD6, KRT15, RUNX3, OR2AG2, ZNF101, BEND3, ZFX, PCYOX1, EFHC1, CD22, CD2, GXYLT2, TMSB10, VAMP4, MITF, CHST14, NKD1, B4GALT6, IFITM1, ADGRA2, NOXRED1, TMEM156, ADAM33, ARHGEF10, INSL5, LTBP4, ASAH2B, CD53, MARVELD1, CYBRD1, SCIMP, SGO1, PBK, SOCS7, UNC13B, TBX18, HOMEZ, LY9, GPNMB, SLC29A1, RUSF1, TNXB, CDHR1, CTSZ, GCNT4, FGFR2, FYB1, KLRF2, SMAD5, ACSS3, CACNB4, CD163, OMD, EFNA5, CLCA4, FOXQ1, NT5C3A, SPINK7, BANK1, IFTAP, PROS1, CD1A, SPOCK2, ZC3HAV1L, ANKK1, PLA1A, LRRC70, TENT5A, TRIM5, PRR12, RBP7, SELPLG, OR56B1, UBE2L6, IRF8, DCN, LDAF1, CCN2, ZNF490, MAP6, SH2B3, RORC, CCNI, CARD11, OVCH2, DEPTOR, TRMT9B, OR10J1, FAM177B, WFDC5, BGN, GDA, TAS2R46, JPT1, CCL4, SKA1, SVBP, LIFR, VIPR1, RSAD2, FCGBP, H2BC11, PRSS12, FBLN1, BTBD6, GNG11, IRF7, CDON, FHL5, BAG4, DDAH1, BRCA2, NIP7, GOLGA8H, PLCB4, PHTF1, GFRA3, SACK1D, MORC4, BIN2, SCGB2A2, CLEC11A, THRA, H3C13, GPR146, DDX3Y, IRF1, LEF1, SLFN11, SHTN1, DSC3, FADS2, HPGDS, TRIM47, BCL2L11, HRCT1, PI4K2A, HOXA6, SLC22A4, BOLL, EPGN, APBB1IP, SIDT1, ZNF140, EIF2AK2, FAM234B, ASF1B, PPP1R13L, ARL4A, SIRPB1, SLC9A7, RPUSD2, TET3, KLRD1, AKT1S1, WASF3, IVL, CCR5, PSMB8, CHI3L2, TRIM29, MRPL24, NPRL3, RIGI, ALG1, HSPB6, PREX1, BATF2, ADGRG6, TPM1, TSNARE1, CYREN, EPSTI1, TLR1, PIEZO2, IGK, USF1, DCT, C12orf57, IGFBP5, TMCO4, FAM78A, PLN, IZUMO4, VEGFC, MT-ND5, CYB5R1, PSMB9, CTSG, TMEM268, FGD3, SERPINB4, FAM86B2, PRKN, ETV5, DPEP2, RRS1, DUT, NAGK, IL2RG, CD69, CSK, IER3IP1, SCMH1, APOL3, FGD5, MX2, PIGZ, RAD54B, THSD4, ZSWIM9, MAMDC2, S100A3, RNF31, PARD3, H2BC18, C1QB, NOTCH3, ZNF573, SAMSN1, PDGFRL, KLRC3, COL5A1, ADAM28, MT-CO2, PRMT6, LRRC25, SERPINB3, LGALS3, AHNAK, DHRS9, SCGB2A1, MPRIP, POLQ, MET, GOLGA2, POF1B, CORIN, GJC3, UBE2C, DEFB119, IFI27, OLFML1, ARSF, GBP3, FOS, MME, STXBP6, MUSK, MBNL3, ZKSCAN7, FDFT1, TNNI2, PDC, HMGA2, NLRP3, KIAA1328, FAM151B, WNK2, KRT31, TMEM220, SIK1, HLA-DOA, ITGA4, CD83, SLC52A2, FPR2, STXBP2, PQBP1, DOK6, ZBP1, HOOK1, GDPD2, CD63, NOXO1, CPA3, MTURN, EFNA4, DUSP4, TGFB2, RPL27, WDR49, NME8, PDGFRA, SERPINB13, ZNF516, STIL, ARRDC4, PIK3CG, NDUFB9, SLC15A2, BEX5, PLCH2, SPARC, ZNF711, SP110, IFIT1, SSTR2, TYRO3, HELB, PKP1, KCNK2, EXO1, HLA-DPA1, PPP1R1B, ZNF264, EZH1, CLEC7A, GBP5, SPATA17, ZNF71, MAP3K6, GGTLC1, IFT88, ZNF716, KRT6C, APBA1, CXCL10, OR10G9, SLAMF7, GTF2E1, HBA1, ZDHHC15, MXI1, MXD1, SLIT2, RELB, ICAM3, RAMP2, STAT4, HAPLN3, KIAA1755, MCM10, RRM2, IKZF3, CFL2, ZC3H6, XCL2, CD99L2, WFIKKN1, B3GNT8, SPI1, OBP2B, AQP1, BMP2, MEFV, ZNF823, C3orf70, MCOLN2, GRIK1, SLC6A14, APOA1, SDC3, IFIH1, ITIH5, APOL2, IL10, OR3A1, RPL10A, ARHGAP15, LNPK, TXK, POLR1B, STOX2, OAS2, UBD, TUFT1, LRIG1, PSENEN, ID4, PLPP3, TIGIT, PMCH, BBOX1, PLXNA1, RHBDF1, CLEC2A, CXorf65, CLDN8, CRYBG3, ANXA8L1, IFFO2, ST6GALNAC2, ARHGAP11B, MKI67, ITGAL, SYNPO2, NICOL1, CCL8, KRABD3, KDSR, KIT, ADIRF, PPP2R3A, GPR171, LAG3, HOOK2, ARFRP1, GSTT4, EGR4, S100A7, DTHD1, CSNK2B, ABITRAM, PRUNE2, LYPD6B, BCL6B, RAPGEFL1, TPSAB1, RAB5B, DLG5, HERC5, KCND3, LIMCH1, BUB1, ITGA11, NT5DC2, GARRE1, HCN3, PABIR1, CGNL1, MAF, TNFRSF19, IRAG1, CFAP68, TULP3, ANKRD35, AOAH, CD55, SNX11, MNDA, KRT77, FOXO1, RNF144B, AGR3, MATCAP2, LAIR1, ZSCAN31, CLSPN, KLC3, C9, GPC1, RIPOR2, CD99, TACR1, MAP2K6, IFFO1, RAPGEF4, RHOXF2B, MPZL2, CHL1, MYO1F, TOP6BL, SIRPG, PARP15, MYL9, TMEM171, APCDD1, B4GALT2, NR1D2, CD86, INSL6, CYB5R3, HLF, STAT2, ZNF626, TAP2, BACE1, GOLGA6L4, FLT3, SCN9A, TMEM106B, LGI4, TRAF3IP3, KIF21A, TECR, FPR1, SLC44A5, TSPAN8, OR1E2, WDFY4, TIGD7, B2M, ERRFI1, PTPN21, CORO1A, VCAM1, KLRC2, PAMR1, GPR18, TOM1L2, SPATA7, IMPACT, DNAJB2, ZNF703, EVPL, EPB41L1, ICA1, IFNAR2, PCDHB13, LYRM7, CRELD2, NLRC5, APOL1, DCD, PLA2G4F, KLHL6, HUNK, LYSMD4, EFNA3, LMF2, EGLN1, CCL4L2, C1orf115, SCAI, HOXA2, PTGER2, PRRG3, PGBD4, TNIP3, GZMA, MT-CYB, AFG1L, INPP5D, MDGA1, ACTA2, RBFOX2, NLRC4, IDO1, EMCN, AGAP2, JAM2, GNLY, SP100, KPLCE, EOMES, KIAA1191, IQCN, PCDHB14, BST2, RCBTB2, FNBP1L, PARP9, FAM220A, VCX3B, BCAM, VSIG1, PLEK, EIF5A2, CD247, TCEAL1, SIGLEC14, HLA-F, LAMB4, SAMD3, FAM53B, ALS2CL, GPRC5C, HBB, TLR10, ZBTB45, LCE5A, FAM168B, PMP2, PGGHG, DHX58, LAIR2, CA11, PLA2R1, GZMH, AQP3, GRIK2, PTPN3, TBX15, ANKRD11, HCLS1, NR5A2, ABCC9, IKBKE, CD274, EAF2, TRIM14, KCNA3, TFEC, LRRC39, VIT, ALAD, NARS2, ADAMDEC1, SLITRK6, PSMA4, ASPM, TUBA4B, LRRC41, SMCO4, CCND1, SLC18A2, TNFRSF25, MIMS2, C1QC, MT-ND1, TSPYL6, HESX1, TMBIM1, LRRC59, C1QTNF9B, MYEF2, APOBEC3H, PLA2G4D, HOXB3, GSTT1, MYH11, GIMAP4, KCTD19, SELENOW, PCED1B, ZBTB16, PRAF2, HOXC10, TRIP10, PIP, DSG1, IQCK, ADH1B, AAMDC, AKR1B10, RTF1, GCFC2, RASSF9, TCEAL3, TNFSF13B, MYO19, FCGR2A, SYNM, CYP4Z1, SHFL, SGCA, CFAP69, RAB39A, CENPI, DCAF4, PPM1L, GPR65, FCGR1A, ARMCX6, COL21A1, MMAA, LCE3E, ANKRD18A, TMEM237, MOB2, SYK, P2RY8, PHYH, TCEAL2, EGR1, GPSM2, PMP22, F10, SAMD9, PPL, RGN, PRKCQ, MCOLN3, TRIM68, YY1, EPB41L4A, SRM, NECTIN4, LAX1, HDC, RPL9, IKZF1, LAMB2, LRRC7, RBMS3, LYVE1, RTKN2, MAGI1, CNDP2, UCP2, ANO1, TXNRD1, FASTKD1, PLLP, OLFML2A, APOM, BIRC5, MYH14, MT-ND4, SH2D2A, PI3, ADA2, BTN3A3, XKR4, CRTAP, LAMP3, H2AJ, ZNF704, FOSB, APBB2, FAM180A, IL17RD, PTPRS, EMD, MSMP, FAM184A, CALML5, SHC3, MSI2, SBSPON, ERBB4, COPZ2, GCH1, SBF2, SLAIN2, PRKCB, YIPF6, PIK3C2G, RPL21, SLC38A4, ROR1, CDKN1A, ZNF395, ZNF750, UPK1A, FPR3, CLDN1, TSC2, HOXC4, PCDH17, UST, SH3RF2, IFNG, SORBS1, NMD3, LPAR1, SOX5, CACNB2, LCK, MDK, C2, SLC35A5, TRIM59, DNAI7, SPRR2G, S100A8, FCMR, CYP4F12, ANGPTL6, IL36G, MCEE, WNT16, ZNF423, ANXA8, HKDC1, FCER1A, RPS13, CST6, HSH2D, FGFR3, DOCK6, H2BC17, ITPR3, RPIA, UPB1, RPS15A, MMGT1, COTL1, EEF1G, PSG7, BMPR1B, H2AC13, VPS13D, PTCHD4, ZNF80, PREX2, TP53AIP1, IL32, ASAP2, ITGA8, SAA2, CENPV, TRIM69, SAMD9L, SPINDOC, LNX2, NCKIPSD, IL17RE, AP1M2, SASH3, PHC2, RP2, SH3RF1, PLAAT2, PLA2G12A, ZNF75D, MS4A1, SCO2, EIF4B, ZSCAN23, JPH2, ANAPC16, GABPB1, FGF11, PLXNB1, SSBP2, FHIP1B, CYP39A1, DNASE1, OBP2A, SMTNL1, PER1, RPL6, TPX2, CD37, CD226, FAM117B, POSTN, ENTREP1, MYLK, ARSJ, TREML1, USP18, C3orf52, CCL18, SGCD, PRG3, DST, SLIT3, ARL4C, ITM2A, SUN1, TRIM22, TUBA1A, PLAAT4, SLC43A1, EPHB6, KLHDC7B, MT-CO1, DEGS1, DRAP1, GPRIN3, ATP9A, STAT1, KLHL13, CLSTN1, KLF8, IFNA8, CTLA4, S100A9, DMXL2, CCR7, DDX43, DYNC2LI1, UBA7, DRAM1, NOS1, ARHGAP35, ABI3, TNS4, TPTE2, MAP1B, FNDC9, PTGS1, SELL, GMPR, ANKRD37, CCR4, RPA4, DYRK3, SCML4, HYAL1, CLEC4E, GIMAP5, GJD3, KRT12, KREMEN1, HES1, DACH1, ANG, MYOCD, HOXA11, INSR, HLA-A, CFAP44, ACOT8, ZNF843, GJB2, LIPA, GCNT1, HLA-DRB3, IDI2, ENO4, COL16A1, PPP1R3E, CMPK2, SPRR2B, VCPIP1, LDB2, ZFP36L2, IL21R, BTN3A2, FOXJ2, ECT2, GREB1, PTPN22, P2RY10, KBTBD8, PDLIM4, SYNPO2L, DBP, LAP3, ORAI2, ISG20, PLEKHO1, PDZD2, ZNF652, RASSF6, WDR45, ERBB3, SRGN, SPP1, FAM162B, GPR52, CKS2, CIMIP2A, RTP2, PHYHIP, GBP1, CCL27, ARHGEF12, PARP14, CLIP4, PON3, QSER1, SLC2A4RG, RFX5, PTTG2, SIL1, RNASEL, RAB40B, AKR1E2, MYRIP, LIAT1, PLPPR3, PINK1, TRIM21, TOM1L1, BIRC3, TPM2, UFSP2, MYO9A, KYNU, PLEKHA1, C1orf21, RAI1, OR3A3, TACR2, TTC28, GFRA1, EEF2K, TPRG1L, PDE7A, ABCA5, BTBD16, SDIM1, NFIA, TMEM116, EXPH5, HLA-C, SVEP1, SCGB1D2, TSLIG3C, SEPTIN8, BOC, SPHK2, CAMK4, NENF, NRG4, CD28, CLCN6, FBXO39, ZFP3, C6orf132, SLC6A9, RASAL3, MYBL1, SURF1, UBE2S, SSC5D, METTL21A, MATN2, TSSK4, GNAI1, GPR141, DDX60L, PCOLCE, PTPRCAP, IL7R, AASS, TMEM190, FAM171B, TRANK1, STRIP1, TARP, CDCP1, SH3D19, TAS2R31, COIL, TPK1, CILP, CXCL12, TSSK3, RAB27B, HOXA5, LGALS9, TMEM97, ACADL, IFI6, GATA3, EPN2, RETSAT, COL12A1, DNMBP, TPSB2, FCN1, METTL24, GPR135, IGFLR1, CD8A, CGAS, KLRC4-KLRK1, NUMBL, ANKFN1, ITGA2, DTX3L, SMIM19, CD1C, PSG9, HAUS7, ALDH3A2, ZNF554, MMP28, CHP2, MTHFD2L, HDX, ADGRG1, GNG12, CCDC80, FBL, OASL, IFNE, MYOC, HLTF, ERLN, CXCL13, AOC3, HOXC11, ANKRD50, IL23A, DDX60, ESRP2, GIMAP2, CASP1, MPZ, TNS2, VRK3, AR, ALOX12, ARHGEF28, RNF217, TRPC1, PLXDC2, IFI44L, CLDN16, GAPT, PLAC9, FABP5, OSR2, TNFSF10, RAI2, CNTNAP3, TRABD2B, ADCY2, RSPO1, C1QA, ARHGAP25, PSMB10, GEMIN4, SLFN12L, RPLP0, CNN1, MAOA, PUS10, KLF11, CYFIP2, APPL1, ARHGEF26, TSKU, HOXC8, WEE1, ECM2, MT-CO3, DSTYK, BCL2L10, EMX2, KRT6A, HAVCR2, CD38, TMEM60, LILRB1, GSTA2, ST8SIA4, AIM2, SERTM1, HEPHL1, HOXC9, CNTN1, USP13, CASTOR2, PTGIS, WDFY1, TMEM63B, PDE4B, ZNF436, OXER1, KIF27, EIF3CL, CAVIN1, RCC1, ENC1, IGIP, PDK3, IL18RAP, GJB6, NFATC2IP, D2HGDH, ANP32B, SHMT1, VOPP1, SMPDL3A, C5orf46, AMELX, KDM3A, CDC6, HBEGF, FOXN1, ALOXE3, ATP8B4, MSR1, CTSS, TANC1, TMEM106C, HMGB3, CDC42BPA, PPP1R12B, KIAA1614, ADAMTS17, MICAL2, SVIL, KLRC1, DAPL1, ATF7, KCNAB2, ARPC1B, CMKLR1, MPC2, CMA1, SLFN12, SLCO5A1, MTCL2, SYNE1, GLDN, NKG7, SERPINA12, CTNNAL1, EXOC6B, KLF9, TEF, SMIM10, HLA-DQB2, ACADSB, ARHGAP4, OPHN1, CENPK, AGPAT4, HGSNAT, SLAMF8, BAIAP2, LMOD1, VAMP2, EEF2, BHLHE41, CAPN6, IGFL2, C1QTNF7, EVA1C, THEMIS, IFIT2, IL12RB2, ZNF521, DDHD2, SERTAD4, MCTS1, NFIC, FETUB, ATP1B2, FAT4, TBX21, ELN, IL20RA, PLA2G7, KLK9, RORA, GSTA3, SLC12A7, RPS23, RPS5, AGO1, DOCK2, FBLN5, TLCD3A, NFIX, HTR2B, NOP53, XTBD1, OAS3, FASLG, HYI, CASP5, RBPMS, C2orf76, PGCKA1, NDUFV1, PRG4, LPAR6, MS4A2, KCNJ15, PARP12, LEP, PLEKHA5, RELL2, STK32C, PRELP, NEO1, FRY, OAS1, PLCD3, ADRA2A, WARS1, GAN, TTLL7, SRY, ATP2C2, NFIB, PARD6G, FARP2, AHNAK2, GJB5, CC2D1A, CYRIB, CPSF7, CIMAP1B, SH3PXD2A, RADX, RNF180, TGFB1, RPS4Y1, UPK3B, PLEKHG5, ENPEP, YAP1, ITGAX, MS4A4A, CDH13, IFI44, CNOT12, PTGR1, CD34, PGAM2, DCBLD2, COL17A1, ZNF540, CFB, NMU, EIF2D, PLAAT1, MFAP4, SUPT3H, MFSD2A, CD3D, GTF3C6, PNP, GNAL, CD52, VRK1, DAAM1, OTUD1, IFI30, CHAD, SPATA6, TFAP2B, BET1, ATG10, H3C7, CD3G, TLR7, AGTR1, H2BC14, GADD45G, CTNNA3, PKP4, XIAP, TCTN2, DSP, PLAC8, CCN5, E2F3, MMRN2, CXorf49, ANGPTL5, TVP23C-CDRT4, KIF13A, GTF2IRD2, MT1G, NR1D1, TFCP2L1, SIGLEC1, STARD4, AMOT, DCHS1, SCARA5, TIMP3, LDB1, ISG15, NDC80, TUBB4A, IFT122, ABLIM1, TASL, STAP1, ABI3BP, PRKX, CCL19, PIK3AP1, NUAK1, KCNAB1, SLC35F2, CCL5, GBP6, LONRF1, NAALADL2, USP31, TGFBR3, FOXP2, MFAP5, ABHD16B, MT1H, PTPRC, S1PR4, KDM5D, PPP1R16B, FILIP1, RNF213, MPP7, ARL5B, WLS, NMI, APOBEC3G, TACC2, CIZ1, S100A12, RAB27A, MX1, SLC18B1, GATM, KIF20A, SACK1F, SUSD1, TCEA3, GALNT6, PPP1R3C, GSTA1, MT1X, RGS1, LYAR, NABP1, LCE3D, SERHL2, NUP210, TBC1D10A, NRTN, ST6GAL2, FBH1, SLFN13, PLAG1, EDEM2, CLNK, EIF3L, SLC7A11, RTP4, CCR1, ARHGEF37, PTPN14, HK2, BCL6, COL1A1, FUT4, HELZ2, PCP4, TRIM6-TRIM34, ACKR1, CERKL, GPR15, PGAP2, TNFSF8, LYZ, SPTBN1, CA6, PNRC1, OR52B6, MELK, KRT16, SCUBE2, CIART, FAM107B, B3GNT2, HRC, SP140, GPR180, ZCCHC14, SPTBN2, RASAL2, KMO, ALDOC, WDPCP, IFIT3, LIG3, ANXA10, FIBIN, CALHM6, IRS2, CCL3L3, PARP11, PRF1, PUDP, MSMB, ASS1, LIPG, FAM219B, PYHIN1, CD96, PHYHD1, GIMAP8, MYO1G, PIK3IP1, SKA3, BBS1, TIGAR, DEFA6, LMO1, UPF3A, TDO2, CHMP4C, ATN1, LYN, LGALS3BP, C8orf74, GBP4, PTPN6, ANKH, TAGLN, DENND2D, LMBRD1, ARHGAP42, PDLIM1, TNFSF18, COL7A1, IL11RA, DYNLRB1, LILRB4, SLC51A, DES, CDK1, PTPN13, CD80, CA12, RPS3A, LRP4, NDRG2, PLSCR1, PID1, DEFB103A, ASH1L, PLCZ1, INTS7, AP1S2, FAM153A, MEP1B, THEMIS2, SAA1, IGFL1, GPR174, SLC25A27, HBA2, HENMT1, MPV17L, BTLA, EGFR, ANTXR1, RAB23, CXCL9, DVL2, TMPRSS11D, TNS1, TNP1, CD207, PER3, CYTH4, BTC, MASP2, ZNRD2, TINCR, CCR2, C14orf132, RGS5, GRHL2, AGAP1, DOCK1, PIM2, DEFB109B, SST, EDIL3, ZNF286A
Column: 41598_2025_23088_MOESM2_ESM.xlsx-Supplementary_Table_S2-Supplementary_Table_S2_The_list_of_differentially_expressed_genes_retained_after_screening_of_GSE184989

Genes (570): KLF12, BIN2, IL7R, CMKLR1, IRF9, PTGDR, PITPNC1, ARRB2, IGSF6, IFI44, LILRB2, PTPRE, SAT1, CASP1, OAS1, RFX5, NLRC5, LYN, LST1, BTK, SIGLEC1, FCER1G, NCF2, SLFN12, STAT2, ST8SIA4, ENTREP1, IFI44L, HOXA7, SLFN5, GMFG, MS4A6A, ANKRD44, GCH1, IFIT1, ZC3HAV1, PARP8, LAX1, CALHM6, EDEM1, LILRB4, RUBCNL, TLR2, CST7, KYNU, THEMIS, AIF1, DOCK8, GCNT4, FASTKD1, CCR1, CD226, SLC15A3, PHF11, EOMES, SIGLEC14, APOBEC3D, TRAF3IP3, SASH3, CD300A, QRSL1, TOX, MME, IFIT2, CORO1A, ICAM1, PTPRJ, TNFRSF1B, LGALS3BP, GALM, OGFR, RGL1, IFNAR2, ARHGDIB, IFI27, IPCEF1, PAG1, RASSF4, LEPROTL1, CTSC, DLG2, HCLS1, CMTM7, CD5, RIGI, RNF19B, ARID5A, RAB39A, TAGAP, ZNFX1, CIMAP1B, CD28, MCL1, IL18RAP, PDE3B, ESPN, SP100, JAML, USP18, CXCL11, TNFSF13B, CD180, PIK3AP1, IL2RA, CCL19, ITK, TYROBP, SSH2, HS3ST3B1, PLAC8, GPR171, PATL2, GNLY, STAP1, IFIH1, MDFIC, FMNL1, CSK, FCHSD2, GPR180, FPR1, CD74, TLR4, DOCK11, KMO, SH2D2A, C14orf132, DOCK10, UBD, OR52N4, MYO1G, OAS2, GPR174, PLLP, MXD1, IFITM3, SOX6, CTSZ, GBP1, GAPT, SRGN, SLFN13, WDFY4, ACSL5, TLR10, CCR5, INTS7, STARD3NL, CYTIP, TAP2, H4C13, CYFIP2, GBP3, CACNA1H, LY96, ADCY7, ADPGK, PRKN, ICAM3, ZNF267, HOXC9, CD38, NABP1, SP110, CASP8, LAPTM5, LMNB1, CTSS, LGMN, KLHDC7B, XCL2, ARL4C, ABCD2, PYHIN1, CXCL10, SLC2A3, PCED1B, PARP9, PLA2G7, HESX1, SH2D1A, STAT1, STARD4, NDC80, ADAM19, IFI16, HUNK, NT5E, CCND2, ACAP1, CH25H, LCP2, CD48, HOXA5, CD3D, DYNLT1, IL2RG, SMAP2, UBE2L6, TRANK1, CD274, SPN, LCP1, DENND2D, CDC25B, EVI2B, HCK, SYTL3, GIMAP7, C2, DDX60L, IFI35, PILRA, LAMP3, ISG20, BTLA, HERC5, TLR3, CD80, CTLA4, IL12RB2, HSH2D, SLAMF1, SIRPG, PSMB8, GIMAP2, SELPLG, NME8, FPR3, STK17B, MS4A4A, MKI67, PLEKHO1, SIDT1, OTULINL, ANXA6, ID4, WARS1, C1QC, COTL1, ALOX5AP, SLAMF6, HCST, IKZF3, SELL, ARRDC5, SLFN12L, H2AC15, CRTAM, SLAMF8, KLRG1, CD3G, PTPRC, CDC42SE1, KLRC3, DMXL2, CNTRL, ZAP70, ICOS, KLRF2, APOL3, MS4A1, FASLG, CXCR4, MAP4K1, CMPK2, TLR7, CD69, CDC14A, C1orf162, SAMSN1, WAS, BIRC3, INPP5D, P2RY10, KLRF1, FLT3LG, PLSCR1, GAB3, CCL2, SHFL, CKS2, RASGRP3, NUAK1, GCNT1, MX1, MCOLN2, RTP4, PML, UHMK1, GBP4, GPR183, CD96, FCRL3, APOBEC3F, EPSTI1, CSF2RA, ADAR, SPINK1, PARP15, SOD2, SYT11, MNDA, CCL8, GIMAP8, GLIPR2, APOBEC3G, STK4, CXCL9, MX2, FUT4, VIPR1, CXCR3, TAP1, RNF114, PPP1R9B, GIMAP4, TRIM22, CD68, SLC20A1, P2RY13, APOL1, RCSD1, MPEG1, DTHD1, IRAK4, KLRD1, TASL, PLAAT1, VAV1, NR4A3, TRIM21, CLEC2D, IDO1, IL10RA, SLAMF7, IL3RA, CD37, LY86, CLEC12A, JCHAIN, RAC2, APBB1IP, CYBB, TNNI2, CXorf65, UCP2, OASL, NCKAP1L, EIF2AK2, TFEC, CCL4L2, NPL, TDRD7, DDX60, AIM2, MYBL1, IQGAP2, SCIMP, CD53, SEL1L3, SAMD3, MSR1, IKZF1, PTPRCAP, TIGIT, SAMD9L, WNT16, TRIM38, GPR18, CLECL1, FAM78A, GZMA, GBP5, AOAH, VNN2, CXorf38, KLF4, DENND1C, IFNG, PRKACB, LILRB1, GZMK, PARP14, AREG, PARP11, SFMBT2, TGFB1, PIK3CG, LRP4, RASSF2, CCDC88C, KLRC1, RUNX3, IKBKE, PRF1, CYRIB, SECTM1, CD52, HOXC8, RTKN2, ARHGAP25, CLEC4C, TLR6, IL18BP, ADCY2, CARD11, LYAR, RNF213, RGS18, RGS1, CARD16, DTX3L, SPI1, ARHGAP15, PRKCQ, CAMK4, PDCD1LG2, CDC42SE2, TNFSF8, GPR65, CD3E, CLEC4E, CLEC7A, MYO1F, VCAM1, RSAD2, FCMR, TRIM5, CD86, CYSLTR1, ADAMDEC1, SPOCK2, BST2, SATB1, CD163, CD14, APOL6, SAMD9, PLEK, CD247, HAVCR2, PARP12, BRCA2, SP140, DOCK2, MGAT4A, HELB, TNFAIP3, LEF1, CGAS, CYRIA, OAS3, HERC6, CYREN, PPP1R18, RASAL3, SAMHD1, ZNF831, TRAT1, TMSB10, TCN2, CCR2, PTPN6, NUB1, LY9, TLR1, PNPT1, BCL2A1, C3AR1, EAF2, MPP1, TNFSF10, CHST11, SKAP1, NMI, CCL5, EVI2A, PTPN22, STAT4, CFB, SMCHD1, TNFAIP8, C1QA, MLKL, SNX10, RNASE6, IRF8, ISG15, PLAAT4, PREX1, MMP9, ZNF101, SERPINA1, WDFY1, LIPA, LPIN2, FOSL1, CD83, RASA3, KCNA3, LAIR1, MS4A7, ITGAX, LYZ, ST3GAL5, ST6GAL1, FYB1, CTSW, GBP2, CD40, ITGAL, INPP4A, DENND5A, CYTH4, PLCB2, IRF4, CCR4, IFI30, PSMB9, GDPD2, WIPF1, CCDC69, IRF1, RIPOR2, CNDP2, ATP10A, GPRIN3, NCOR2, GZMB, FGFR3, FAS, PIM2, LTB, PLAUR, NKG7, IFI6, RUBCN, LPXN, TMEM156, MELK, ITGA4, IFITM1, ZBP1, CD2, CLEC2A, CELF2, IFIT5, ATP8B4, E2F3, TXK, DRAM1, CXCL13, C1QB, PPM1K, XAF1, CD84, ETS1, HOXC10, PCNX1, ZNF273, PDE7A, BTN3A1, CIITA, PTGER4, LAP3, SERPINB9, TRMT1L, RPRML, IFIT3
Column: 41598_2025_23088_MOESM2_ESM.xlsx-Supplementary_Table_S3-Supplementary_Table_S3_The_genes_of_the_MEblue_module_in_WGCNA

Genes (952): SAA1, SLC7A11, APOL2, IRF7, OLFML2A, HELB, IRF1, MXD1, ABI3, ARHGAP11B, TAP2, GIMAP8, RNF144B, RBP7, NDC80, PPP1R1B, PCDHB13, MET, WARS1, KYNU, IGFL1, PARP12, C1QC, IL18RAP, FGF11, FAM171B, MT1G, CD52, CD55, TMEM156, GTSF1, SPOCK2, ABCA5, IL32, EDIL3, RETSAT, SLC2A4RG, HLA-C, ASS1, ARL4C, CILP, LNPK, NEO1, GEMIN4, TPX2, CCL19, PTPN22, PPM1K, FBL, TRANK1, EVPL, PCYOX1, NDRG2, PLEKHA1, BOC, CALHM6, EXOSC7, GJB2, RAC2, IFNAR2, IL2RG, CD247, OAS2, IL11RA, ADCY2, DST, PIK3C2G, WNK2, PGAP2, ADA2, MRTFB, TPM2, DDX60L, ANKRD35, HGSNAT, TLR7, ZNF80, DCT, SAMD9, PRG2, TNIP3, FGD3, NLRC5, PHTF1, ITGAX, EPHB6, STAP1, DNAJB2, ATP8B4, IFITM1, PTPN14, HLA-A, CA12, DMXL2, IFNE, TMSB10, SELL, TIMP3, MAMDC2, S100A9, FGFR3, KLRC4-KLRK1, ZNF704, APBB1IP, TNXB, GCNT1, PRKCQ, PREX2, RUSF1, OPHN1, DOK6, LIPA, IFI44L, UNC13B, CDHR1, ATF3, PLAC8, ISG15, TUBB4A, MATN2, RTF1, PLA1A, RAPGEF4, SLC14A1, SPTBN2, CD48, PLEK, GJC3, ARHGAP35, CD69, HEPHL1, PARP9, BHLHE41, COL7A1, ZNF273, KIF13A, ZNF101, CENPK, CD28, GOLGA2, PTPRC, LGALS3BP, IFIT3, PTPRF, IL12RB2, KMO, SASH3, MS4A1, FGFR2, TUFT1, STOX2, CDC6, PIM2, ANG, CD38, HOXA5, TANC1, PLLP, PLEKHO1, B4GALT2, HDAC5, UBD, PTPRCAP, LEF1, GTF2E1, CA11, KLRC1, FCGR2A, PDK3, CAMK4, TCEA3, DAAM1, SPATA6, BIN2, ABLIM1, POU2F3, LRP4, TOM1L2, EPB41L4A, CD163, ZNF652, CPSF7, SAMD9L, ITGA2, OBP2B, HLA-DPA1, ST8SIA4, CASP1, CMPK2, FAM117B, RPS13, MYBL1, CLEC7A, APOL3, TRAF3IP3, ST6GALNAC2, SLAIN2, MFAP4, GIMAP2, XAF1, PTPN13, CYREN, CYRIB, CORO1A, HBA2, MYH14, SUN1, IL7R, ITGA11, RASAL3, ARHGEF10, WFDC5, SERPINA12, RSAD2, HERC6, PLCB4, KDSR, HYAL1, PHYHD1, IFI6, PLAAT4, TULP3, PARP11, MTSS2, GAN, CD34, TEF, TECR, MX2, MS4A4A, S100A12, EFNA3, FPR2, BBOX1, CCR4, TMEM237, IFT122, CCR1, TRIM22, P2RY8, SPI1, KDM3A, PLAAT1, CD207, RTKN2, TOP6BL, ZC2HC1A, RRM2, PPP1R13L, SCO2, BCAM, CRYAB, TRAT1, TLR10, UPK3B, SLFN13, OASL, OAS1, TLCD3A, PKP4, LAX1, C14orf132, UCP2, CXorf65, MORC4, UBE2L6, WNT16, SAA2, EGFR, STXBP2, NR1D1, PARP15, GNAI1, BTBD16, HOXA2, SCGB2A2, SRGN, DTX3L, UBA7, DSG1, CERKL, TRIM29, SERPINB3, MMP9, TMEM116, HOXC11, INPP5D, MYH11, NAALADL2, PCED1B, FASTKD1, CNOT12, FYB1, B2M, CD53, CCL5, SSBP2, DSP, TBX18, PLAC9, HOOK1, UPK1A, PLA2R1, KLRC3, C2, TNFRSF25, BBS1, INTS7, MMP1, DNMBP, FUT4, CKS2, HDC, PLPP3, PDLIM4, SLC29A1, AKT1S1, PDZD2, SH3RF1, MPRIP, LDAF1, LAMB2, TRIM69, PSMB10, SGO1, CDIPT, C1QB, TNS1, IL2RA, PROS1, HAPLN3, ICA1, GPRIN3, ISG20, ATN1, ALOXE3, PLEKHA5, SYNPO2, PTGIS, DLG5, SYK, RPS4Y1, SPTBN1, ARHGEF37, PLA2G7, IFIT2, HOXC10, S100A8, NCOR2, TSC2, ZNF395, IL36G, CXCL10, CD80, ITPR3, AIM2, AGAP1, XCL2, CCL18, FOXQ1, BANK1, KRT6A, GPSM2, IL17RE, CYTH4, SOCS7, CXCR3, TMEM171, NMD3, TLR1, CLEC2A, SH3D19, PLXDC2, RPL27, GPR15, FBLN1, CYP4F12, BCL2L11, S1PR4, PYHIN1, RIGI, C5orf46, DMD, C12orf56, TOM1L1, UBE2C, P2RY10, LONRF1, DTHD1, GDA, CCL27, ECT2, PMP22, ALDOC, ADGRG1, TACR1, SRY, TFCP2L1, NICOL1, SBF2, DRAM1, WAS, APOL1, NRG4, CD2, IQCN, FCMR, LGALS3, STAT1, FOXJ2, CTLA4, SYNE1, NUAK1, TSKU, TMEM60, MCOLN3, ZBTB16, BAIAP2, GBP5, CCL4, H2BC14, IGFLR1, GCNT4, GNG12, GZMH, GSTM5, THRA, SAMD3, SCGB2A1, BRCA2, GBP4, HES1, KLC3, KRT2, CD86, SLITRK6, ALAD, LAP3, C12orf57, NAGK, PLA2G4F, ARPC1B, TSPAN8, TNFSF13B, ARHGAP25, GRIK2, RAB39A, S100A7, CGNL1, RASAL2, BTC, SERTAD4, DOCK1, EIF2D, AQP1, TRIM21, KIAA1191, CD79A, NENF, CYBB, GBP3, STXBP6, PTPN6, NKG7, ICAM3, IRF8, CDON, CCR2, FLT3, AHNAK2, KRT77, CCR5, RAPGEFL1, CCND1, CCN5, MYO1F, ALS2CL, HLF, SLIT3, DAPL1, SLAMF8, ADGRG6, WDFY1, PTPRS, CYP39A1, SOX5, SLFN12L, SIGLEC1, OAS3, SIGLEC14, FCER1A, VAMP2, TFAP2C, SHFL, TDO2, TSPYL6, PSMB9, GJD3, RAB5B, SLC47A1, ITGAL, APBA1, SPINK1, COL21A1, CD99, EFHC1, COPZ2, HOXA6, COBL, PLEKHG5, HTR2B, LILRB1, CTSZ, HBA1, LAIR1, KLF8, EAF2, GSTA3, RAB27A, MSR1, LAG3, RPS5, MEFV, MEF2A, ALDH3A2, MX1, IKZF3, PRR12, IRF6, EMX2, HAVCR2, OVCH2, MME, KIF21A, ZC3HAV1L, SPRR2B, TFEC, GPR18, NFIB, SELENOW, LAIR2, ASAP2, FAM78A, LYZ, SCUBE2, DHX58, GPNMB, FPR1, KCNJ15, CHI3L2, HSH2D, MICAL2, IKZF1, SKA1, APCDD1, EIF2AK2, DRAP1, EEF2K, KIT, NFIX, EPSTI1, PSG7, CHP2, SHC3, CD96, DOCK2, SLC15A3, PNP, APPL1, CTSS, RBPMS, PRF1, IGFL2, IFFO2, HRCT1, CD83, RTP4, FOSB, LILRB4, SORBS1, WEE1, CCL8, POF1B, KLRD1, DSTYK, FABP7, ITM2A, PIK3AP1, IFIT1, FRY, SPATA7, EPN2, NABP1, FBLN5, RGS5, MACROD2, ANKRD18A, VIPR1, CIMAP1B, IKBKE, TACC2, CXCL11, AKR1B10, VPS13D, HERC5, COL17A1, NMU, BTLA, HLA-F, FOXO1, ARRDC4, GDPD2, CYFIP2, STAT2, IFNG, EFNA5, PTPN3, TIGAR, AOAH, GPR180, C9, FAM53B, MIMS2, GBP1, TRIM5, LCE5A, PSMA4, SAMSN1, FNDC9, EEF2, HOXB3, PLSCR1, PRELP, USP30, KLHL6, GPR171, KPLCE, GPR174, RNF217, ALOX12, SLC6A9, TXK, CXCL13, TMPRSS11D, SPACA9, PPP1R12B, CDK9, IL10, SCGB1D2, MYO9A, TRPC1, EXOC6B, KRT31, GCH1, GATA3, CD37, PINK1, IL21R, MAP1B, SLC44A5, KDM5D, NFIC, PER3, KRT6C, PARD6G, SH2D2A, ZC3H6, TMEM106B, PPP2R3A, RORA, SELPLG, NME8, LMOD1, MYLK, ARHGEF26, CD274, ZNF750, FARP2, CDC42BPA, GZMB, IFI44, PARP14, CYBRD1, MT1H, BST2, ANKRD50, KLF11, ID4, EXPH5, H2BC26, CFB, TRIM14, LY9, PRG4, MFSD6, STAT4, CNDP2, TEX30, COTL1, PMCH, CNTN1, TNNI2, GRHL2, GIMAP4, TRIM59, LCE3E, ARHGAP15, PIK3CG, FETUB, ACSL5, EPGN, UFSP2, STARD4, C1QTNF9B, E2F3, HMGA2, CARD11, SYNM, C3orf52, LYPD6B, CD226, WDPCP, MFSD2A, SLC25A27, EPB41L1, SP140, KCNA3, IFI27, KIAA1328, CCL4L2, CLIP4, ACADSB, FHIP1B, NFIA, BGN, SCEL, SERPINB13, CNN1, CA6, CSK, SVIL, C6orf132, HOXC9, MAOA, LYN, PLXNB1, CD1A, PI3, KLRF2, ARHGAP4, ITGA4, NMI, BUB1, PNRC1, TGFBR3, USP31, IL20RB, DEGS1, MCOLN2, MPZ, PRKN, TNFSF8, CD3G, AR, ADAMDEC1, MKI67, TGFB1, MT1X, SP110, HSD11B2, WLS, ANO1, BCL2A1, GATM, ARL5B, ANXA10, TLR8, H2BC11, ZAP70, RELB, CRTAP, HESX1, HCLS1, PSMB8, KRT16, HOXC4, APOBEC3G, TFAP2B, CMKLR1, MDK, RBFOX2, LAMB4, DEPTOR, PPP1R3C, PDE3B, SLC43A1, H2AJ, GPR65, HBEGF, RPS23, PTGS1, H2BC17, PIP, LIPG, PHYHIP, AHNAK, BIRC3, THEMIS, GPR141, FPR3, ZCCHC14, PTPN21, LCP2, ZFX, ATP1B2, HUNK, EZH1, FAM107B, CDH13, KRTAP5-5, MFAP5, BTN3A2, D2HGDH, SP100, PDE7A, ATP9A, SIDT1, BIRC5, ERBB3, TCTN2, SCIMP, CNTNAP3, SMPDL3A, POSTN, PER1, KLHDC7B, ATF7, GAPT, DENND2D, TREM2, MYO1G, IFI30, CSNK2B, CCR7, FCGBP, EEF1G, WDFY4, SLAMF7, GZMA, LDB1, BCL6, ENTREP1, FOXN1, DDX60, RORC, BEX5, CHMP4C, PLAAT2, EIF3L, C1QA, CD22, DCD, CHL1, SH3RF2, NECTIN4, ESRP2, FOXP2, TSNARE1, VCAM1, TIGIT, PAMR1, CLEC4E, SLC9A7, RGS1, PCDHB14, PREX1, AQP3, CFAP68, CD3D, LIMCH1, DOCK6, DSC3, RNF213, RIPOR2, GBP6, IFIH1, MYO19, ASH1L, ZNF462, MAGI1, NUP210, SLC6A14, SLFN12, MMP28, LAMP3, SIRPG, KREMEN1, GNLY, CCNI, IDO1, HYI, HOXC8, LIFR, SCML4, CGAS, FAM168B, CLNK, NARS2, LYAR, LTBP4, SERPINB4, MNDA, PPL, HS3ST6, CD9, FNBP1L, MYL9, SLC38A4, ZBP1, PARD3, TNFSF10, AGR3, ANKFN1, MELK, CHAD, MPP7, CXCL9, RFX5, PKP1, KRT15, TNS4, CDK1, SH2B3, RNF180, TMEM63B, CYB5R1, TNFRSF19, TASL, UPF3A, NOP53, PLCZ1, SNX10, MAF, CD8A, CIZ1, CLDN1, C1orf21, USP18, MEP1B, EOMES, IL26, ARHGEF12
Column: 41598_2025_23088_MOESM2_ESM.xlsx-Supplementary_Table_S4-Supplementary_Table_S4_The_Venn_overlap_list_of_differential_genes_between_GSE184989_and_GSE81071

Genes (334): TRIM22, NKG7, PTPRC, PARP15, RASAL3, STAT1, NLRC5, CD3G, CARD11, IL12RB2, IL2RG, GCNT4, STARD4, FGFR3, PLAC8, DMXL2, SLFN12L, MYO1F, UCP2, IFNAR2, HOXC10, IDO1, CXCL13, PLAAT1, IKZF1, IFIH1, CKS2, WDFY1, KCNA3, TLR1, LAP3, RNF213, EOMES, EPSTI1, AIM2, CORO1A, AOAH, MYO1G, SPOCK2, KLHDC7B, IFI6, IFIT2, TFEC, OAS3, KLRC3, IFI30, GBP1, GBP4, CGAS, GPR171, PYHIN1, RGS1, CSK, CD274, KLRD1, LAX1, UBE2L6, TXK, FPR1, CD52, LY9, ISG15, PLEK, BRCA2, VIPR1, IFI27, TMSB10, DENND2D, FUT4, TNFSF8, CLEC4E, SAMD9, PDE7A, ITGAX, PLSCR1, KLRF2, SHFL, APBB1IP, TNFSF13B, NABP1, DTHD1, PRF1, C2, TLR10, CTLA4, VCAM1, MELK, C14orf132, SELPLG, HOXC8, CASP1, SLFN13, CCR2, SP110, ITGAL, PARP11, PARP14, E2F3, HAVCR2, CD48, CIMAP1B, CYBB, CXorf65, LYN, MKI67, PRKCQ, SAMD9L, PTPN22, CCL5, PLA2G7, HSH2D, GZMA, LYAR, FAM78A, NME8, RFX5, ACSL5, IFIT1, INPP5D, PIK3AP1, ZBP1, GIMAP8, OAS1, CALHM6, TIGIT, PRKN, NMI, TLR7, TAP2, ATP8B4, STAT2, CD38, PIM2, IFITM1, SLAMF8, OASL, CYRIB, CD247, MMP9, PLEKHO1, DOCK2, PTPRCAP, CFB, PIK3CG, RAC2, RSAD2, MYBL1, GPR180, CTSZ, DDX60L, SRGN, KMO, CXCL10, CXCR3, FPR3, IRF1, RTP4, C1QB, IL18RAP, ADAMDEC1, TNFSF10, APOBEC3G, MX2, GNLY, PTPN6, WDFY4, CMPK2, PARP9, HUNK, PLLP, ZAP70, BIN2, CYREN, SIDT1, GPR174, RIPOR2, FYB1, KLRC1, GBP5, HOXA5, SLAMF7, CCL19, APOL1, IFI44, INTS7, PARP12, DRAM1, TRAF3IP3, SIRPG, ARHGAP25, CCR1, HERC6, P2RY10, HELB, LRP4, USP18, SCIMP, SAMD3, IRF8, GAPT, ST8SIA4, TASL, HCLS1, SIGLEC1, DDX60, TMEM156, ENTREP1, SH2D2A, LCP2, CD2, CD96, BIRC3, CNDP2, SAMSN1, BTLA, DTX3L, CD80, TRIM21, GPR65, TGFB1, CCR5, CCL4L2, SIGLEC14, WNT16, GCNT1, FASTKD1, EIF2AK2, GPRIN3, HERC5, IFI44L, ADCY2, WAS, HESX1, XCL2, IKZF3, CD83, TRIM5, LGALS3BP, PLAAT4, GPR18, CAMK4, GIMAP4, IL7R, GCH1, GZMB, FCMR, CD53, XAF1, MCOLN2, GDPD2, ARL4C, GIMAP2, COTL1, CYTH4, SELL, PSMB9, EAF2, IFNG, SLC15A3, PDE3B, GBP3, SPI1, SP100, C1QA, CMKLR1, CTSS, MSR1, BST2, ID4, CCR4, IKBKE, ITGA4, CCL8, IL2RA, TRAT1, LAIR1, CD226, MS4A4A, TRANK1, NUAK1, CD37, CD28, MXD1, SASH3, NDC80, SPINK1, SNX10, MS4A1, ARHGAP15, CD163, PCED1B, OAS2, ICAM3, LILRB1, CLEC7A, STAP1, UBD, SP140, CYFIP2, ZNF101, CXCL9, IFIT3, CD69, ISG20, RTKN2, PSMB8, STAT4, LIPA, CLEC2A, LYZ, HOXC9, BCL2A1, MME, LAMP3, MNDA, CXCL11, SLFN12, LEF1, WARS1, PPM1K, CD86, RAB39A, KYNU, C1QC, TNNI2, MX1, APOL3, THEMIS, CD3D, LILRB4, RIGI, NCOR2, PREX1, ZNF273
Column: 41598_2025_23088_MOESM2_ESM.xlsx-Supplementary_Table_S6-Supplementary_Table_S6_The_list_of_differentially_expressed_genes_of_GSE179633_between_healthy_group_HC_and_DLE_patients_group_DLE

Paper: PMC12603320
